Paper: PMC7933108 (part 3 of 3)
Source: Rummagene, which extracts columns of genes from supplementary tables. Genes are given as human symbols even where the study used another organism, and not in the table's order.

Column: NIHMS1656365-supplement-1656365_SuppData11-12.xlsx-11-1G_2hr_decreasing_H3K27ac-Unnamed_15
Caption: H3K27ac enrichment at each of the post-stimulation time points (Fig. 4 a and e; **Supplementary Data 11**)
Genes (545): ADRA2A, SYT1, CSMD1, NYAP1, MCM5, CASZ1, AK5, ALK, DPF1, NOS1, QRFP, ADCYAP1R1, OR10AD1, NRXN2, UPB1, PGBD5, SRRM4, ACVR2B, ENSA, RBMX2, AGPAT4, YWHAQ, IGSF21, GOT2, LRP12, LASP1, CDK14, NKRF, TLE1, SCMH1, GNB1L, CNTN3, CTNNA1, CACNA1E, RPAP3, CSNK2A3, TPBGL, SIL1, SCAND3, ATP13A5, GRM3, SLC22A23, KCNG1, MC3R, ALDH1B1, SYT16, CCDC196, EEF2KMT, FER1L6, KIAA1614, RBCK1, PCSK1, ZPLD1, NNAT, ZBBX, NPHP4, ENGASE, PALM2AKAP2, PDZRN3, RIMKLB, MEX3B, CCDC33, FADS3, ELOA2, AR, CLDN23, FZD1, FBRSL1, CAMK1G, ZP4, MROH8, PPARGC1B, ASXL2, LHCGR, MYT1L, CCDC60, USP46, IDS, PPM1L, NEO1, GHRH, ATF7, AJAP1, GTF2A1L, RDH10, CT83, TP53AIP1, CDH6, MAOB, DEUP1, PRDM11, C7orf33, LRFN5, CHGA, RRAGC, BANK1, GATAD2A, RCN1, HEXIM2, CPNE2, CDCA8, ZKSCAN2, TRIM29, ERCC4, TSPAN17, TMEM131, CDH22, CARTPT, DSCAML1, ZNF609, ZMYND12, MANBAL, XBP1, SLC6A1, SMARCA2, MDM4, CADPS, LNPK, SYF2, ZNF521, HACE1, FOXP4, ZFHX3, SASH1, SLC6A11, DCN, TRIM42, KIZ, AKAP12, SMOC2, SSBP3, SCAI, HTR1A, COX11, ZC3H11D, CELF2, TRAPPC3, FABP5, GIMAP5, CCDC171, RFLNA, NKAIN1, ASPHD2, PLAAT1, NTM, DIRAS3, GABBR1, FSHR, ABCG8, DCLK2, FOXO6, LPAR4, ACACA, SMIM15, CACNA2D3, HS1BP3, FBXO44, EDN1, SNTG1, UPF1, TNFSF8, CDH4, NANOS1, NOBOX, TMEM63C, NCALD, SPOCK2, SCAF8, OTOR, PSG6, GALNT17, GLIS3, TENM4, SLC16A2, SRBD1, KIF17, LRMDA, CLEC2D, GRIN2A, OLFM2, ATG5, WASF2, RBBP6, PDCD5, TRPC4, TMC4, CTSF, ATP4B, COA6, FAM167A, C1QTNF7, BFSP1, SLC6A19, ICOS, LAMA3, DLG2, FOXN3, GSC, BRMS1L, USP6NL, NAT1, ITGB6, BUD13, SRSF7, PPP2R3A, EPHB1, ANGPTL7, INSIG2, SSBP2, PEF1, SNAI2, PCSK2, IL7, GALNT14, CEP164, AKT3, MS4A10, PPDPFL, TPBG, NARS2, KLHL6, SBK2, CDK17, FARS2, LCORL, HMGXB4, RERG, FAM168A, TEX29, DSG1, SMURF2, SRC, FSTL1, SEC14L1, KRT25, SDHB, DEFA5, ACOT11, ABLIM2, TLE4, CHD4, KIF26A, KANK4, JCAD, ACKR3, ARHGEF28, AMOT, C11orf87, ANKFN1, SH2D6, WDR27, TP73, CD40, KAZN, NFATC1, POU3F4, DHRS9, ITGA8, SPTSSA, UBE2G2, IPCEF1, TTN, EGFR, SLA, PID1, SERPINH1, BBC3, TUG1, POU2AF2, NTRK2, LSM3, DDR1, NMU, TOX2, HLF, CDC42EP4, ARID5B, CST7, SGSM2, MGAT4A, IMPG1, SLC39A11, GRAMD2A, GAL, RPH3A, ARHGAP12, MYO16, ZBTB40, KIF13A, NXPE2, TMEM235, RGS9, ERI3, RHBDL3, DNAH2, CFAP77, AP2A2, HACD4, PCDH1, MICAL3, TXNIP, SALL3, GNG4, XKR8, UBIAD1, LCT, CSF1, NRXN3, SEMA6D, C4orf33, DDIT4L, AHDC1, CHRNB3, SDC2, TMEM131L, CLINT1, GPR31, LRP8, PSG2, EEF1A2, STAU1, FCHO1, CELF1, DNASE1L3, LHX5, PCDH19, GPR3, NRP2, ASIC2, GABRP, LRGUK, CCDC68, NEDD1, LRRC40, PRRG2, CASK, SREBF1, TMEM209, GTSF1L, CHN1, DENND1A, SHD, SFMBT2, ACVR2A, MGMT, WDR4, NLGN4X, NKAIN3, DAPL1, ARSG, MACROD2, RPS29, TSHZ2, LMO2, LDB2, TMIGD1, PREP, KBTBD2, HSD17B10, NHLRC3, ARL4C, STMN1, COX7A2L, NCF2, MAP3K20, MFAP3, REN, EBLN2, TNR, SLC43A2, KNCN, SMIM30, CARM1, CSNK2A1, CFAP144, CDH8, ELAPOR2, BUB3, VSTM2L, THBD, NAPA, PLA2G4C, FGF6, SQOR, GPM6A, ANXA6, CCNA1, NAT2, ERRFI1, DAP3, GAP43, CYRIA, SCNN1B, CHD9, PLCH1, ZNF664-RFLNA, UBE3D, TOM1L1, ZFR, YPEL5, RIN3, DHRS4, TRIML1, RGS12, TMEM177, ZMIZ1, BRINP2, HTR2C, SPOPL, SLC34A2, CEP295, RPS6KA2, SERTAD4, ACTRT1, GPR39, NGB, DMAC2L, STPG4, CSF2, TMEM179, NPIPA8, NCAM1, CADM1, PCDH18, REV1, ACSF3, SYPL1, SH2B2, MAGEB18, TSN, BRS3, MGAT5B, NCR2, OPRM1, ATP9A, PXDC1, RBFOX3, SEC16B, OGDH, ZBED1, CSF3R, FYN, MRGPRX1, DISP3, HSPA9, MROH2B, ASS1, FOXK1, TMEM168, AACS, PELI2, PLXNA1, IGFBP5, TAFA1, INSYN2B, FAM204A, PEX10, C6orf118, WNT7B, PPP4R4, MB21D2, GFM1, PLPP3, PIP5K1B, PSD3, NRL, HRG, KLC1, EXTL3, OXTR, HPS4, PTPN11, C3orf49, PDE9A, RGN, NTPCR, CAPN6, CPLX2, FRMPD1, RAB3C, ARHGAP8, CHD6, C10orf105, KCNH2, CTSO, PRCD, MTCL2, SLC35F1, CBFA2T3, MSANTD1, SERPINE3, KNOP1, INTS4, PRMT8, NOVA2, TARM1, UXS1, ZNF706, LGMN, FJX1, TXNRD3, TFAP4, PIEZO2, ADCY1, MBL2, CLC, HDAC4, MS4A14, FGFR2, DAB2IP, GALNT2, SMIM12, GLRX3, LHFPL1, INO80C, RGS14, CNR1, PRSS55, AGXT2, AKAP13, NRSN1, PSAT1, ALKAL2, DYNLT3, PARD3B, ERAP1, AFAP1, CTTNBP2NL, CALCOCO1, PTPRF, PBDC1, EML1, PSMD14, ADGRL1, FAM133A, ADGRD1, PXDN, FEZ1, TBX3, PLXNA2, SLC2A9, CACNA2D2, HCN4, DYRK1A, DSC1
